Paper: PMC5002202
Source: Rummagene, which extracts columns of genes from supplementary tables. Genes are given as human symbols even where the study used another organism, and not in the table's order.

Column: 12920_2016_216_MOESM1_ESM.xlsx-Low_coverage_by_genes-Supplemental_Table_S2_Genes_with_low_coverage_exons_in_all_54_probands
Genes (1252): CYP1B1 ZFP36L2 ORMDL1 CX3CR1 PSG6 MYOD1 NXPH4 UGT1A6 LRRC38 PCDHGB4 PURB NKX6-2 PPAN-P2RY11 MTNR1A ZSCAN21 SHH HSBP1L1 GPR135 PTGES ZNF281 KLF2 C2CD4A CTXN1 WNT6 SELPLG UGT1A9 MED9 NUDT15 FAM110A KLHDC7B HSPB7 BLOC1S4 PRR20E HCRT LTC4S NTN3 PGRMC2 TSSK2 CDH13 HOXB2 FTMT RLN3 MAF CTU1 FOXF2 SP5 HTR6 UCN TRIM13 PCDHGC3 TTC9 FAM89A ADRA2A KLF1 C1QL3 ASB18 STK35 ATOX1 CEBPA KRTAP17-1 CDC50B BHLHE23 HES6 FLRT1 SLC2A8 C2CD4D GPR35 TMEM119 KBTBD3 PNMA1 DHRS13 ZSCAN32 ZNF568 MTRFR GFRA4 NEUROD2 GP9 DACT3 KCNK15 ZBED6 MIB2 INSM1 VMAC BIRC5 FAM174B BORCS8 RP1 DBP IER5 FOXC1 NOL3 LRRC3C CLDN24 PRR5-ARHGAP8 SDF2L1 MXD4 SOX8 SOX12 OLIG1 ZBTB1 TFAP2E RPRML C16orf95 TRIM34 STON1 ANHX ZBED3 TPGS1 PCDHGC4 SRP19 MSANTD3 NTN5 C2orf72 ANKRD9 ASCL1 EN1 LRRC72 PTX3 LIMS3 PPP1R3D CFC1 TMEM183A PTPRCAP NEUROG1 SSTR4 RBM12 FOXA2 PYURF CHSY1 SELENOK ZNF444 KCNA3 OTUD1 SMCO1 CHCHD10 OPN3 CFAP73 PRR5 APCDD1L PITX1 OR8U1 HOXC9 LRRC34 TP53TG3C CHST13 HMX1 SNX18 C15orf40 HOXA10 RAMP1 OVCA2 ARHGAP8 SFRP1 NR2F1 GLI4 ACOT1 ZIC5 DLL3 TMED7 PTPMT1 CNGA1 PCDHGA8 MYCN RTN4RL2 NPBWR1 B3GNT6 SAMD5 DEFB104B ID4 GDNF HJV CITED2 IRF2BP2 CRH COMTD1 PCDHA9 B3GALT6 EPOP UGT1A5 SMAD6 RBM4 PNRC1 IDUA TBX1 CAGE1 FCAMR FSTL3 LRRC10B IL17D HAND1 AMH UNKL VAX2 IHH SETMAR BATF3 SHOX2 LRRC24 OSCAR HES4 RAMP3 ZNF784 C2CD4C PDX1 MEX3C TMEM217 OTP PRR35 SOX10 KLHL42 DEFB105B NKX2-5 BCDIN3D MFRP PCDHGA10 KRTAP21-2 HS3ST3B1 C3orf80 HSPB6 HOXD1 TSBP1 HS6ST3 BCL2L11 TRIM61 DUSP28 B3GNT7 DMRTA1 SOX1 MYCL NEIL2 EIF3C MSX1 RDH14 ZNF469 ZFP91 CRCT1 BBC3 SYS1 TIGD5 JRKL C1QTNF5 CBX7 KBTBD11 LURAP1L NEUROD6 PCDHA10 SLC39A3 MRC1 SPR CCL14 NOTO TMEM64 PIGX NXPH2 C20orf144 SMN2 SYDE2 RNF135 RAX INSM2 ZNF195 MAZ IGLL5 BMP2 CDKN2D C1orf115 PAWR GTF2A1L ANKRD18A ONECUT1 EMX1 TLX3 FZD9 SOX17 NKX2-4 TP53INP2 PCDHA2 ZNF438 REX1BD PEG3 PCDHA1 PDE6G MNT MYOC RMI2 LENG9 HOXD11 GDF15 RNF224 JUN UGT1A4 ERVFRD-1 ADRA1D BHLHA15 GDF1 CHST14 DYNLT4 S1PR4 FOXD3 FRAT1 GPR132 XKR6 LZTS3 GNG10 WNT5A CDKN2A PLA2G4B SDHC TMEM200B DDN PLPP6 MPST MNX1 PEAK3 PCDHA8 GSX1 TMEM42 FBXO17 MLNR DEFB106B FOXE3 CDC42EP5 HOXB4 ZNF746 FGF8 CCL25 ADAT3 DMRTA2 HPS6 PRR15 HRCT1 ONECUT3 KBTBD4 RHOU SCNN1D ZBED8L CYS1 RILP RPL18A FOXG1 SIX3 SNRPN GAREM2 IRF2BPL TMEM229A CEBPD TP53TG3 PHGR1 CBLN2 RPL13 SCHIP1 FSIP2 UGT2A2 AMER3 WNT1 ANKRD65 RNF223 OR9G1 CDKN1C AQP1 SPHK1 RANBP1 ADRA2C DUX4 NCR2 C1QTNF4 DAOA LIAT1 GAR1 ANKHD1-EIF4EBP3 MTNR1B ISLR2 BZW1 REPIN1 NUDT4 TMED7-TICAM2 KCNG3 PCDHGA11 FUT4 TRIM72 LMO2 ZNF783 TRMT44 ADRA1B NANOGNB FZD1 GPR88 PCDHA11 IER5L HES2 BARHL1 HRK SRR CSTB TMEM169 UGT1A7 EVI2A STEAP1B ANKHD1 CDK5R2 PARD6B TTC9B LTB4R STUM FOXD2 CERS1 NRL PHLDA2 HAPLN4 JMJD7-PLA2G4B CAMK2N2 GPR75-ASB3 LKAAEAR1 GPR25 CHST2 SBK2 RASIP1 CDX2 ENDOD1 SPRN HBM TMEM127 SRXN1 INO80C HOXC11 ASIP SOCS1 NPB TRIM6 SOST POU3F3 KLRF2 RGS9BP ST7 SERF1B ZNF573 LINGO3 GPR39 OXTR IGF2 NICOL1 ZNF628 GDF7 VWC2 COX8C PCDHGB7 PCDHAC2 TRIM14 TWIST1 RUNDC1 MYPOP TMEM102 REEP1 PHACTR3 ZIC4 BLOC1S3 TBC1D30 C15orf61 RUNX3 POLR1G INS HES5 NR2F6 TMEM121 LY6H PGP POU3F2 ZBTB7C CRTAP PCSK5 ZFHX2 SFRP5 SIGLEC15 KCNS1 SCRT2 NPW CENPB SAP25 KCNG2 SOWAHB SH3BGRL3 TRIR IRX1 PPP1R18 MATCAP2 FBXO45 LHX3 EFNA2 CITED4 CSPG5 TAL1 SEPHS2 TOR4A GCOM1 FZD8 LMOD3 TMEM35B MEF2B GDF11 CDH22 ZNF775 FAM43A XKR4 TUSC2 WFIKKN1 UBTD2 NHLRC1 FGF2 URGCP PITX3 PHETA1 PCDHGA2 NRTN CCR10 HEPN1 OPRD1 PHOX2A C1QL1 LYL1 JUND IGFBP3 XKR8 EID2 FAM110C TMPRSS11E INHBB SLC10A4 CIROZ PRKACB ASCL4 SCGB3A1 ANKRD33B MAP3K7CL ARID5A LURAP1 UBE2V1 SETD6 FAM124A CHCHD4 MTERF1 RHOV TYMP BHLHA9 TMEM235 NAF1 RNF39 DRD4 AMER2 GAL3ST3 BTBD9 CDX1 PSPN MAP6 PAQR9 PCDHA6 FOXJ1 GEMIN4 HOXD13 BORCS8-MEF2B FOXF1 TMEM37 DNAAF2 DBNDD2 NUDT19 BASP1 FGF22 PRDM8 MESD DMRT3 DHH GDF6 OVOL2 GSC HOXB3 EFCAB9 EIF4EBP1 FAM181B CCN2 LUM PPP1R27 ARTN PDXP C7orf25 FAM110D HS3ST4 MPC1 ZNF296 PRAC1 AJM1 POU3F1 MYO18A TMEM151A ATAT1 HES7 MAP6D1 BOLA2B MRGPRG PHOX2B KCTD12 FZD4 CCDC3 PCDHGB1 LYSMD2 KLF16 EXOSC6 SCGB1C1 UGT2A1 TTC22 DLEU7 SOD3 LRFN3 HIC1 ZNF837 SOX11 ONECUT2 ZBTB21 CLDN22 GPR150 DBX2 POU4F2 BAD SP3 IGFALS SHISA7 PCDHA3 NPTX2 PRR20A MIXL1 S1PR5 GALR3 ABHD17C NGFR FAM241A GLRX5 NME1-NME2 NPFFR1 DUT FAM43B FRAT2 CBX2 HRH2 PTGDR2 TMEM221 GSC2 F2RL3 HOXB9 CCDC166 PRAMEF8 SOWAHC HOXA13 C1orf122 RAB32 APOE C22orf31 FOXB2 ASB3 TNFRSF6B THBD GJC2 NACC2 FJX1 KCNA2 DEFB107A ZNF695 AARD FOXI2 C1QL2 POU4F1 ZNF703 UGT1A10 YWHAH KLHL26 DLX6 HOXC12 NME1 RIMBP3C BRI3BP APOLD1 SPATA2L C19orf81 C1QTNF8 NKX2-8 PCDHA7 C10orf71 GPRIN1 LTB4R2 CFAP184 WDR86 NALF1 CLDN23 PCDHGB6 DUSP7 CORT TNFSF13 IBA57 ZNF580 INAFM1 CFC1B FZD2 HOXA4 NANOS1 SFT2D3 SEC14L6 SNURF GBX1 FKRP TRIM4 MOB3A ZNF696 TMEM134 PIM3 SPATA33 DEFB107B PET100 PTGER1 NLGN2 ASPNAT H2AX MAFF KCNK6 BTBD17 KCNRG WIPF3 PPAN PANX2 ST6GAL2 FOXO1 C1QL4 GJC1 C9orf153 HMX3 MIMS2 PCDHGC5 SNORC LHPP EGR4 UGT1A8 ARGLU1 SCRT1 IL20RA NEURL1B TRNP1 PROB1 ZBED11 INS-IGF2 ZBTB7A KCNA7 GP1BB POLR2M DMWD HAS2 AMN WDR20 FAM124B RCC1 IRS2 TMEM179 NXPH3 TLX2 GBX2 TBX2 HES3 TMEM151B DNLZ FEM1A P2RY11 HMGA2 LBX1 PCDHA5 DEFB106A BCL11B SPSB4 HASPIN YAF2 PCDHA4 TTC36 ACOT4 TTC34 VHL NAT14 ZNF503 CEBPB PNMT SALL3 PROSER2 KIAA0408 SLC35D3 FGF20 INA CST3 JMJD7 TSHZ2 NINJ1 ZBTB42 SSC5D RASL10A NKX3-2 SRSF2 PRR23C METRN PPP1R3G SP8 FIZ1 HS3ST6 CFAP90 PDCD2 GAS2L2 SOWAHA ARMS2 ALG2 IRX3 EEF1E1 SBK1 VSIG8 FPGT CFAP410 TSR3 PTPN20 SMN1 SOBP RAX2 ICAM5 HAND2 SP9 SLC25A29 ZCCHC3 SIX4 SHISAL2A UBALD1 ACOT2 CDKN2B PRMT2IP DYRK2 ARHGEF38 GJC3 TMEM239 PCDHA12 MEX3D LEMD1 SCX GFER TMEM200C PTMS SAC3D1 PDF MCIDAS FBXL14 INO80B TRAPPC5 MRGBP PRELID3A FOXQ1 PRR20C CD248 NOVA2 RFXAP WNT2B USF2 FBRSL1 TLE5 DEFB104A LIMS1 MZT2B TEX22 PTF1A CHKB C2CD4B ENPP4 ZNF691 MMP28 CLDN5 C22orf39 GP5 LRP3 BAMBI TACSTD2 CD58 TSHZ3 PEDS1-UBE2V1 UBALD2 THEM6 TP53RK MCM9 FICD OXCT2 BCAS4 SOX15 GPR17 MCRIP2 CNTF LINGO1 UTF1 SIAH2 TMEM121B CD8A RUNX2 SOX9 ATOH7 NEUROG2 ZNF697 WNT10A TADA2B C4B HOXD9 FOXA1 MARCKS POLR2K PRRT4 LIPT2 ITPRIPL2 HOXD12 IRX4 CBX6 ATOH8 NSMCE3 TENT5B IRX2 TMEM80 MZT2A IFIT5 HOXA3 GSX2 PRR7 HHIPL1 FGF4 C8orf82 VGF ZDHHC24 MDFIC PWWP2B CLEC11A IRF2BP1 PCDHGA5 BOLA2 ZIM2 RPP25 KCTD8 TUSC1 RNF166 DEFB105A CKAP4 KLHL11 KCNC3 ZBTB47 MAFA C1QTNF2 NKX6-3 PARD6G ABHD16B MFHAS1 AVP PYGO2 HDGFL1 RIMBP3 PCDHGA7 KCNK12 H1-10 LMNTD2 ZNF219 GGN FBXL8 LRRC15 ERV3-1 ACTL10 ESPN NXNL2 PRRT3 GPR62 VAMP5 HOXD4 RNF222 TNFRSF13C KIAA2013 NDN MRPS34 ABHD15 CYP26C1 PURA RTN4R RIMBP3B STARD9 LRRN4CL SGPP1 IRX5 NRGN FITM1 SLC26A1 PLPPR3 TRIM6-TRIM34 TDRP HS3ST2 TFAP2C CRIP2 GPR26 ORAI3 GPR27 XKR7 ANP32A LARP6 HOXA2 LRRC4B LPAR6 CLRN1 PRR18 GPR6 ZNF787 CAVIN3 F2R CPT1B ERVW-1 FGF19 ORAI1 TSNAX IQSEC3 TFAP4 ZIC2 FAM120AOS TEX55 ADRB3 TSPYL5 CREG1 FOXO3 GRIN3B NKD2 SYNGR3 FNDC10 JPH2 PAFAH1B2 TERF2IP MOAP1 L1TD1 NHLH2 PCDH8 MARCKSL1 UGT1A1 SMIM43 NKX6-1 MTPN CBX4 SERF1A ZBED8 ZBTB12 DISC1 RBMXL2 FGFRL1 EID2B BHLHE22 GAS1 RRM2 CCDC85B PCDHA13 C11orf68 IFITM10 STON1-GTF2A1L BCL2L10 FREM3 UTS2R HS6ST1 SLX1B NMUR1 RSPH10B2 SMIM13 LRRC14B CALHM6 RBM15B CHSY3 PTH2 NUDT16L1 PLD6 TMEM238 FOXC2 C10orf95 TMEM160 TNFSF12 PHLDA1 HOXA5 MRPL41 POC1B-GALNT4 IGSF23 ZFP62 NKX2-3 MN1 PCDHGA12 MED26 MSX2 C18orf63 PABPN1 TICAM2 CEMP1 FAM131A VWA1 CLPSL2 PAX1 KCNA5 NME3 IER2 SLX1A ARMC5 KLF14 PGAM5 BCL2 CCDC71L KCNJ9 FGFBP3 PALM2AKAP2 ZNF672 KRABD1 HOMEZ MEOX1 B3GNT9 FZD7 NKX3-1 SHISA2 SCT TNFSF9 LEPROT ZNF358 SKI MESP2 CLEC14A RNF5 TPBG KCNK13 SPACDR ASCL2 NDUFAF8 PEDS1 UGT1A3 MAS1L RNF11 C11orf91 POFUT4 OLIG2 CCSAP GJD4 LRRC26 BARX1 C1orf198 NPPC PRR20B PPP1R37 SERINC2 EIF4EBP3 SIX5 NXNL1 HRH3 EVX2 C1orf53 SOX21 PRR20D GADD45GIP1 FOXL1 TCF15 FGF3 TRIB1 TMPPE HOXC13 ENDOG CRLF1 EVA1B SLC48A1 VEZF1 SOX4 ANP32E FEV PTGER3 HOXA11 PCDHAC1 CENPS-CORT PRR9 TIMM29 MGAT3 PABPN1L PCDHGA1 EN2 FADD MESP1 PTGIR MAFB HRNR URAD TWIST2 TIPE3 FAM174C PGBDF LRFN1 MIF SKIDA1 FOXL2 SMIM21 SOX7 KBTBD13 FOXE1 EGR3 EFCC1 PCDHGA6 TIGD1 BBLN TNFSF12-TNFSF13 PUS1 NAT16 UQCRFS1 NUDT8 ZNF579 RCCD1 SOX18 FIGLA TMEM158 CHRNA4 PKDREJ HS3ST3A1 PFN3 LYPD1 GJA3 PRDM6 MBLAC1 TP53TG3B TMEM65 AKAIN1 ATP6V0C WNT11 EIF3CL NOCT ZBTB45 C9orf40 UNCX TLNRD1 SLC61A1 PNMA2 C11orf71 KLF13 LEFTY2 EVX1 KREMEN2 KRTAP16-1 ZNF575 CHRAC1 PCDHGA3 BCAR1 SDHAF1 KCNK3 AHDC1 PCDHGB2 ZNF771 C4A MEX3A PNMA8A RSPH10B APOBEC3H ADRB1 KISS1R PRR16
